Paper: PMC3351419
Gene lists read by software from the paper's tables and supplementary files (Rummagene). Names were converted to human gene symbols, whatever the organism studied; row order is not kept.

Column: pone.0037159.s002.doc-0-Gene
Caption: the manufacturer's protocols. The primers of selected genes were designed using Primer 3 software (**Table S1**)  Primers used in qRT-PCR for the validations of RNA-sequencing data. (DOC)  Click here for additional data file
Genes (52): A1BG, ABCC5, ADAMTS1, AMBP, ANKS1A, APOC1, APOE, BIRC3, BMPER, BTNL9, C4BPB, CCN2, COL4A1, CSRNP1, CXCL2, CXCR4, DUSP10, EDN1, ESM1, FGL1, FMNL3, FOSL1, GSTA1, HIGD1B, HRG, IER3, IGFBP5, IL6, ITIH1, LAMB1, MAST4, MGP, MT1B, PLK2, PLVAP, PTGR1, PTGS1, RAP2A, RBP1, RBP7, RCAN1, RND1, SIPA1L2, TCEAL2, TFF3, TIMP1, TP53INP1, TRIB1, TSPAN13, TSPAN15, VCAM1, ZNF783

Column: pone.0037159.pdf-4-GeneSymbol
Genes (26): ADAMTS1, ALDH1A2, ANGPTL4, ATP2A3, BMPER, CCL2, CCN1, CSRNP1, CXCL1, CXCL8, EDN1, EEF1D, FOSL1, HBB, HIF1A, IL33, IL6, MDK, RAN, RPLP2, RRP9, SOCS3, TIMP1, TNFRSF12A, VCAM1, VEGFA
